Paper: PMC8638115
Gene lists read by software from the paper's tables and supplementary files (Rummagene). Names were converted to human gene symbols, whatever the organism studied; row order is not kept.

Column: 41065_2021_200_MOESM2_ESM.xlsx-Sheet1-ID; 41065_2021_200_MOESM2_ESM.xlsx-7084_VALIDATION-Unnamed_0
Caption: networks of hDEGs were identified and visualized by using MCODE (Fig. 5B, C, D). ACTA**2**  Additional file 2
Genes (10): LMOD1 ACTA2 MYH11 ACTG2 TPM2 MYL9 VCL CALD1 MYLK TPM1

Column: 41065_2021_Article_200.nxml--Gene_symbol
Caption: A total of 350 DEGs were screened with a P-value < 0.05 and a |log**2**  Top 10 up- and downregulated DEGsUP-regulatedIGLL5SFRP4SAA2HLA-DRB5CD79AIBSPMMP12CXCL13DCCFDCSPDOWN-regulatedCNN1ITGA8ACTC1MYH11MFAP4PLNMYOCDPPP1R12BRCAN2PCDH7
Genes (20): MYH11 IGLL5 CD79A CNN1 DCC SAA2 PLN RCAN2 IBSP CXCL13 HLA-DRB5 PCDH7 MMP12 ITGA8 FDCSP MFAP4 MYOCD SFRP4 PPP1R12B ACTC1
